Paper: PMC8280036 (part 2 of 2)
Source: Rummagene, which extracts columns of genes from supplementary tables. Genes are given as human symbols even where the study used another organism, and not in the table's order.

Column: 12035_2021_2377_MOESM9_ESM.xlsx-Sheet1-Unnamed_1
Caption: them with NDDs in the OMIM or SFARI Gene databases [17, 21–23, 40–45] (Table **S3**)  (XLSX 83 kb)
Genes (788): DNMT3A, PCDHA4, MED12L, NLGN4X, FOSL2, SMC3, KCNT2, ARID1B, NINL, RFX3, EPB41L1, PPP1R9B, FBXO11, DSCAM, AUTS2, GGNBP2, GATA6, RBFOX1, GLS2, CLDN5, KAT2B, ILF2, CTCF, NFIA, FRMPD4, SLC45A1, WWOX, BCORL1, MBD5, HDLBP, ZNF41, TAB2, SLC3A1, WDR87, SZT2, DHCR7, ADNP, TNPO2, CACNA2D3, ZNF804A, ASPM, SLC6A1, MTHFR, MECP2, PACS2, PER2, H1-4, RELN, UBR5, DOCK7, UBA5, SPP2, MED13, PRKD1, RAPGEF4, AQP10, TBL1XR1, GRIN2B, APOL2, OTUD7A, CUL3, ARID1A, PQBP1, SNX11, SLC7A5, SATB2, NSD1, SLC2A1, AVPR1A, DPYSL2, CAMTA1, STC1, PHB1, CYFIP1, SPAST, ERBIN, SPN, CHRNA7, PUM2, GNAO1, SPTAN1, APOL4, AP1S2, CIBAR2, DNM1, SETD1B, PSMD12, ANK2, SEMA5A, HOXA1, ZBTB18, SYNCRIP, CNTN6, RTN4R, KDM4C, SHANK3, ADAM22, ECSCR, HNRNPK, ZSWIM6, ROBO2, DMD, KCNA2, TTN, AGO3, HNRNPH2, METAP2, PCDH19, NUP155, GRIA1, HTR2A, HRAS, DIP2C, DEAF1, TBCK, CACNA1C, CASK, PPP5C, ADAT3, ARX, PKN1, TCF4, DAPP1, SLC1A1, ASH1L, OCRL, SATB1, MKX, MYO9B, HNMT, GABRA3, SYT1, MIB1, RPL26, SBF1, KDM6A, RAD21, PTTG1, KCNQ2, CREBBP, ZMYND11, ARHGEF2, SPARCL1, PPP1CB, RNASE12, SMPD2, BRWD3, GNB1, RAB43, PTEN, ZMYND8, SNX5, SOX5, CCT4, DDX5, CAPN15, GFAP, VPS13B, CTNNA2, NACC1, GABRA1, KPTN, ARHGAP5, ALDH1A3, CHAMP1, NONO, HCFC1, GABRB2, CYP27A1, SON, CNTNAP4, NCOR1, SHANK1, SMARCC2, TMEM178A, KIF11, GPC4, GRID1, SF3B1, SMC1A, SIK1, CAMK2B, NAA15, GPHN, PBX1, USP15, FGFR2, CPXM1, PRICKLE1, SLC1A2, RBM12, RYR2, GRIA2, TAOK2, KIDINS220, KCNJ10, TAF1, KCNB1, CNTNAP2, MAST1, BCKDK, HERC2, MYO5A, CEP85L, CELF4, SETBP1, GNB5, MPP2, OPHN1, UFC1, APBB1, VARS1, WAC, ZNF559, CLCN4, GDF1, SLITRK5, LAMB1, KDM6B, PCDH11X, TRIP12, SRCAP, BPTF, UBR1, PRKCA, SEPTIN10, SGSH, UNC80, GABRG3, MSL3, ST8SIA2, AGO1, RHOBTB2, CPLX1, YWHAG, SLC7A3, PLXNA4, PRPF40A, PLXNB1, TCF20, SRPRA, SYNJ1, NR2F2, ARV1, ACHE, DYNC1H1, CHD4, SMAD4, KMT2A, WDR26, PHIP, PHF7, PURA, CEP41, MEF2C, RPS6KA3, VIL1, IARS1, SLC9A9, KDM3B, EMSY, CBL, OTX1, NAV2, KIF14, DLL1, ZNF513, CRADD, TRAK1, MCM6, AHDC1, DENND5A, ARHGEF9, SRRM2, KMT5B, ETFB, ATP6V1A, WT1, POU3F3, ZC4H2, GIGYF2, PRKD2, YAP1, SAE1, CASZ1, UBE3A, ANKRD11, CHMP1A, TAOK1, INTS6, CDK13, PPP3CA, TM9SF4, RIMS1, DENR, POMGNT1, AGAP2, SYNE1, NTNG1, LDB2, EIF4A2, DOCK3, PLCB1, SHOX, SF1, BAZ2B, PRKCB, SETD1A, ADAP1, HECTD4, VAMP2, PON1, NOC4L, CACNA1A, PRODH, KCNT1, SCN2A, RGS4, SYNGAP1, ENO3, DDX3X, PIGP, CNNM2, ASTN2, PARD3B, SLC38A10, NECAP1, PAK2, GTF2I, CPEB4, DHX30, TRPC6, CAPRIN1, ATP2B4, POGZ, CCNG1, RPL10, TMEM26, HEPACAM, FOXG1, NFE2L3, SET, AMPD1, OVOL2, NUBP2, ACTL6B, PAH, PDK2, LARP4B, CLASP1, MAP2K1, PHRF1, ZBTB7A, PITX2, NCKAP1, SPRY2, NR2F1, C12orf57, CACNG2, SLC13A5, GOLPH3, KCND3, CHD1, HMGN1, CSDE1, USP7, NFIB, FOXP2, AGO2, SCN3A, MET, SLC9A6, CHKB, TRIO, SKIDA1, UPF3B, GTF2IRD1, CERT1, KAT6A, NR3C2, SYN2, KIRREL3, SLC6A3, NRXN3, KCNC1, CHD2, PHF2, PRPF18, SARS2, KCNA4, HIVEP3, MN1, CDH15, CACNA1G, WARS2, TRRAP, ALG13, ITPR1, LEO1, PLK5, HMGXB3, ADCY5, KIAA0232, WASF1, PHACTR1, U2AF2, DOLK, NTRK2, CNOT3, TMEM42, ANKS1B, SLC35B1, ACSL4, RFX8, PHF12, AP2S1, NRG1, SPTBN4, ZNF292, PDHA1, TSC2, GIGYF1, P4HA2, RBM27, HCN1, GATAD2B, PRUNE1, SCN1A, NSD2, USP45, TKT, HNRNPU, EIF4E, ACY1, TRPM1, TREX1, RNASE1, RORB, CTNND2, STARD9, CCDC47, NLGN3, CUX2, LRRC3C, MED13L, RALGAPB, RNF135, UBE2A, YTHDF3, INPP5K, MDH2, KCNQ3, NLGN1, NR4A2, GABBR2, TSC1, BRAT1, PREX1, CNTN5, ELOVL4, NCOA1, AKAP9, UNC13A, PAX5, AP3B2, KAT6B, ELP4, ZIC3, TRIM23, TGFB2, USP9X, EEF1A2, PHF8, TNRC6B, NIPBL, SCAPER, ELAVL3, BCL11B, CIC, SOX11, CEP135, RANBP17, PAXX, ALG6, ADA, KCNH1, CDC42BPB, TCF7L2, PCOLCE, KMT2E, CC2D1A, TBC1D23, JAG1, DLX3, CAPN12, TLK2, SLC12A5, GALNT8, CABP7, LNPK, TM4SF20, PPP2CA, ZNF462, TBX1, STAG1, ABL1, CLTC, TTI2, PYHIN1, RNF38, ANK3, EFR3A, TRAF7, TAF13, PRR12, YY1, HDAC8, CDKL5, ATP1A1, ZC3H4, CSNK1E, CNTN4, MYT1L, GATM, ATP8A1, FRRS1L, SMARCA4, DLGAP1, EGLN2, CIB2, RRP8, ZDHHC15, GDI1, ACTB, QRICH1, CNKSR2, TBC1D31, C2orf42, BCL11A, CACNA1H, KATNAL2, ANP32A, KDM5B, CUL7, MAGT1, HNRNPD, PRMT9, WDPCP, NUS1, PIK3R2, SMARCD1, WDR45, PLAC8L1, ATRX, GUF1, KIF1A, SCN1B, PRODH2, MBOAT7, BRSK2, DAOA, TAF6, KMT2C, SKI, MEIS2, MACROD2, WDFY3, PHF3, XPC, HECW2, NRXN1, PPM1D, BTAF1, COMT, CCNK, ITGB3, DPP10, SLC35A2, STXBP1, KCNS3, EFTUD2, VEZF1, PPP2R1A, HIVEP2, SLC12A2, CNPY3, PPP2R5D, ARIH1, RALA, LZTR1, ITPA, VARS2, HDAC4, EP400, TBC1D24, MED12, LRP1, SNX14, CORO1A, PTCHD1, TEK, RAB2A, ICA1, CDH18, TRAPPC9, ST3GAL2, CNTNAP3, PUF60, OR52M1, MTOR, CYFIP2, SCN9A, PAPOLG, PHF21A, MTF2, NRXN2, AHI1, GRIA4, EXTL3, SNAPC5, METAP1, DIP2B, ATP1A3, CHD8, DVL3, GRIN2D, DPP6, CHD7, CTTNBP2, FBN1, GATA5, TMLHE, MAGEL2, CACNA1E, TANC2, MFRP, DEPDC5, RAB11A, RERE, LMX1B, NAA10, LAMC3, AMT, SUSD4, SLC25A12, EBF3, HUWE1, ADCY8, TBR1, FAM47A, ANXA1, IRF2BPL, GRIN1, H2AC6, SHANK2, NUDCD2, PRICKLE2, SPEN, AGO4, GNAI1, DISC1, NUAK1, ST3GAL3, KCNQ5, SLC25A22, MAPK3, SHISA6, RORA, EP300, TRAPPC6B, LLGL1, PAX6, EIF3G, GLS, DFFB, PRKAR1A, MYH10, NF1, SETD5, LRRC4C, PSMG4, CGNL1, TET2, ASAP2, KANSL1, CUX1, NBEA, SLC25A21, PTK7, ABI2, VCF1, ZBTB20, PACS1, NEXMIF, TCF12, SIN3A, KCNMA1, ARID2, GABRB3, CEP290, NCOA2, DYRK1A, KDM2B, UBN2, DRD3, GLRA2, WNT7B, ACTC1, NLGN2, PCCB, FMR1, GEMIN4, SRSF11, PRKN, ZBED11, WDR45B, KIF5C, GRIK2, MYO1E, EHMT1, GRIN2A, ASIC2, KIAA1586, ALDH5A1, SCN8A, OTUD6B, RPL15, DMPK, MAP4K4, BTN3A3, SPHKAP, CDK8, P2RX5, CHI3L1, BRPF1, TSHZ3, DOCK8, TMEM94, AKT1, OXTR, CDH10, ZBED8L, WDFY4, FOXP1, INTS1, GRIK5, CHD3, KDM5C, APH1A, CDH13, STXBP5, SETD2, TERF2, UNC79, GABRA5, JARID2, RLIM, DIP2A, CTNNB1, BRAF, PIK3CA, NFIX, PTPN11, NTNG2, AFF2, ATP10A, CACNA1D, GABRB1, RNH1, UBE3C, CSNK2A2, ADSL, TRA2B, SMARCA2, CTNND1, KCNJ6, IQSEC2, TNPO3, MFN1, PLAA, ASXL1, ASXL3, PCCA, CACNB2, TUBA1A, CAMK2A, FGF12, AARS1

Column: 12035_2021_2377_MOESM15_ESM.xlsx-Sheet1-Table_S9_Full_list_of_208_candidate_genes_prioritized_by_TADA_analysis_at_FDR_0_1
Caption: values < 0.1, in which 193 candidate genes reached an FDR < 0.05 (Table **S9**)  (XLSX 81 kb)
Genes (208): GALNT18, ADCY5, ST3GAL6, MYT1L, TCF20, CYP27C1, ASH1L, STXBP1, ASXL3, SLC6A1, BRAF, GNAO1, DHDDS, DNAH17, DEAF1, MSL3, PRKD1, ATP1A3, TSC2, NF1, PTEN, P2RX5, RRAGC, HDAC8, MED13, SMAD4, MYO5A, CHMP1A, KCNQ2, MECP2, TLK2, PPP2R1A, DDX3X, IQSEC2, KCNH1, ADNP, SETBP1, PPM1D, UBR3, SPAG9, CHD8, SET, RERE, IRF2BPL, KDM6B, ITSN1, ANKRD11, SLC2A1, TNRC6B, KAT6A, GABBR2, CUL3, SPG7, SPAST, GLRA2, KIF11, KAT6B, LLGL1, ZMYND11, PAX5, GABRG2, DSCAM, UBE3B, KMT5B, BRWD3, RIMS1, CAMK2A, COL4A1, ALS2, NLGN4X, BCL11A, TAF1, CHD2, KMT2C, KDM5B, AGO1, SMARCA4, SCN2A, MED13L, TCF7L2, MEF2C, TBR1, RFX3, CTCF, PHIP, MEIS2, PURA, CDK13, CDKL5, SYNGAP1, SMARCC2, PPP2R5D, HNRNPU, MIB1, SLC35A2, CNOT3, CHAMP1, NAA10, RAI1, SMC3, CHD7, CIC, PDHA1, CHD4, KANSL1, TUBA1A, KATNAL2, WDFY3, MYH10, ARID1B, MSL2, SMC1A, RELN, UBE3A, EEF1A2, TSC1, NEXMIF, CUX2, SCN8A, HIVEP3, KCNQ3, CLASP1, NAA15, ITPR1, CREBBP, GNAI1, GIGYF1, TRIP12, GABRA1, PTPN11, EP300, KCNB1, DYRK1A, CNKSR2, FGFR2, ZNF292, ARID1A, VRK1, SCN1A, CASK, USP9X, FOXG1, RANBP17, PUF60, SHANK2, TRIO, SRCAP, UPF3B, ARHGEF9, KMT2D, CDC42BPB, PHF7, WAC, PSD3, CNTNAP2, UNC80, CTNNB1, ZC4H2, DNMT3A, PTCHD1, WDR45, GRIN2A, CTNND2, SMARCA2, KCNT1, PHF21A, POGZ, LAMB1, ILF2, NFIX, ZBTB18, ASXL1, NSD1, TAF13, LRRC4, KDM5C, AHDC1, PACS1, SMAD6, HUWE1, NRXN1, YTHDC1, GRIN2B, USP7, POLR3A, CERT1, EHMT1, KMT2A, MAGEL2, SETD2, SIN3A, DCX, SHANK3, KIF1A, TANC2, SATB2, SETD5, ANK3, ERBIN, AUTS2, TBL1XR1, MBD5, ANK2, DYNC1H1, HCN1, FOXP1, GATAD2B, GABRB3

Column: 12035_2021_2377_MOESM13_ESM.xlsx-Sheet2-Table_S7_Detailed_result_of_TADA_analysis
Caption: GRIN2B, TCF20, CTNNB1, ASH1L, ADNP, BCL11A, and LLGL1 with FDR values < 0.1 (Table **S7**)  (XLSX 156 kb)
Genes (497): PKN2, AGAP2, MFRP, EEF1A2, AP4S1, SYNGAP1, PAX5, PHIP, RTN2, GIGYF1, KCNK9, GIGYF2, PNPO, LAMB1, WDR62, MED13L, SHROOM4, CACNA1H, CUL3, TSEN54, P2RX5, SET, ARID1B, SPG11, STXBP1, UNC13A, SLC7A5, BCKDK, HNRNPU, AP4M1, ADNP, ALS2, UBN2, SCN2A, PHF1, SMAD6, IQSEC2, GNAO1, COX15, ST3GAL3, DDHD2, FOXRED1, KDM6B, ZWILCH, EIF2B1, TCF20, KCNT1, PPP2R1A, SHANK1, GRIN2B, NT5C2, TFG, AP4E1, PLCB1, BCL11A, CNOT3, KCNQ3, CDK5, LRRC4, PGAP2, ITPR1, POLR1D, PLXNA3, AUTS2, CDKL5, NRXN2, ATRX, PRKD1, CDK13, WDR73, EXOSC8, ASPM, CTNNB1, ENTPD1, CDH15, KMT2A, NCOR1, NSUN2, KIF1A, SMC1A, CASR, KDM5C, GOSR2, ATL1, PTCHD1, SLC6A8, CHD7, ASPA, NCKAP1, GDI1, MEIS2, CAMK2A, CREBBP, LRPPRC, SYCP2, CNTN4, STAMBP, PLK4, NDUFA9, KCNB1, PHF7, SEPSECS, RERE, PCLO, CERT1, CDK5RAP2, PICK1, L1CAM, ZNF292, WDR81, DIP2A, ASH1L, DHCR7, DNAH17, DPYD, PRRT2, DYRK1A, NTNG2, PPP1R15B, TAF1, ACSL4, ZC4H2, ARHGEF9, DYNC1H1, ETHE1, EIF2B5, CPAP, USP9X, ARHGAP32, ERLIN2, KCNA2, SATB2, TRIP12, PTK7, SASS6, SRPX2, AHI1, ST3GAL5, NDUFA12, PACS1, STRADA, ZNF41, FA2H, ILF2, ALDH5A1, PCCA, KMT2E, KDM5B, SETD5, ASAH1, NDUFS3, SETBP1, HUWE1, RFX2, TAF13, CYP2U1, COLEC12, SMARCA4, C12orf57, NIPBL, SLC12A5, EIF2B4, COX10, CACNA2D3, ADCY8, GALNT18, USP8, AARS2, FOXG1, KCTD7, GNB5, DMPK, GRIA3, WASHC5, SMC3, TBR1, KAT6B, UNC80, PHF3, EIF2B2, ARL6IP1, ZNF559, SGSH, SRGAP2, HDAC4, VPS11, KCNC3, MIB1, DEAF1, ARHGEF7, PHF21A, CLCN2, CNTN6, SLC35A2, TRAPPC9, PTPN11, GRIN2A, RARS1, GABRB3, CUL4B, RIN2, MSL3, GPRIN1, RAI1, MEF2C, NEDD9, STAM, SMAD4, NDE1, RFX3, KCNH1, INTS6, MBOAT7, CENPE, SLC6A3, HEXA, RRAGC, CHD4, ESAM, NF1, ZFYVE26, HIVEP3, TRMT10A, WIPI2, TBC1D7, MORC3, GNAI1, TSC2, NKX2-1, WDFY3, EHMT1, ARSI, SLC9A7, TBC1D24, MSL2, GATAD2B, KANSL1, WDR45, NFIX, ABHD14A-ACY1, SNX14, POLR3B, UPF3B, EFHC1, AGO1, SOBP, ANKRD11, ANK2, CHMP1A, KAT6A, ZC3H4, PNPLA6, ADSL, PHF8, MFSD2A, FMR1, HERC1, DDHD1, ADCY5, SCARB2, HDAC8, YTHDC1, PCDH10, POLR3A, NAA35, LGALS12, TNR, C19orf12, CHD2, FOXP1, SLC33A1, AGTR2, HSPD1, CYP7B1, WDR48, SMARCA2, KIF11, SPG7, POGZ, TUBB4A, KMT5B, NDUFAF6, CHRNA2, PPM1D, USP7, GABRG2, TNRC6B, PUF60, CASK, ZBTB20, TUBGCP4, AIMP1, EP300, MED23, DIP2C, ATP6AP2, CDC23, SLC2A1, CEP135, WAC, TCF7L2, AHDC1, MBD5, BRWD3, KIF5A, ALDH7A1, DIXDC1, CDK6, CRBN, KMT2D, CIC, ZBTB18, MPP3, BRAF, AMPD2, KANK1, GBA2, ANKLE2, TBL1XR1, ZFYVE27, MYO5A, MYT1L, ITSN1, DDX3X, PPP2R5D, ZDHHC9, HERC2, B4GALNT1, DNM1, PYCR2, KNL1, TSEN2, RNMT, AP1S2, ZNF711, MYH10, MCPH1, EIF2B3, PIGV, ZFR, DDC, NHLRC1, PRODH, CHKB, CLN8, PLXNB1, PIGO, CNKSR2, NR2F2, MTRFR, SRCAP, ALG13, KMT2C, AGAP1, KATNAL2, NIPA2, CHD8, ELOVL4, ZNF335, NAA10, GABBR2, TANC2, TRPC6, TSC1, PURA, MED17, HOXA1, RIMS1, GLRA2, RANBP17, EXOSC3, CLASP1, PTEN, NEXMIF, UBE3A, PCCB, ZBTB16, SLC1A2, CHAMP1, HSD17B10, TH, PRICKLE1, DNMT3A, KAT2B, IGBP1, TAF6, TLK2, GABRD, EPRS1, SIN3A, SPTBN2, DMD, TUSC3, NRXN1, SYNE1, DSCAM, PDHA1, PAX6, DHDDS, CHRNA4, PAFAH1B1, TSHZ3, CTNND2, SLC6A1, SETD2, UBR3, LLGL1, GRIK5, BCS1L, CYP27C1, PARD3B, NSD1, ADD3, DOCK8, SCN1A, NDUFA10, SDHA, SPAG9, ARID1A, MAN1B1, SHANK2, CACNA1C, DLGAP1, JMJD1C, ASXL1, DCX, ANK3, STIL, CACNA1D, KCNQ2, SURF1, DARS2, RTTN, MLC1, PSD3, MECP2, NAA15, MED13, CYP2A6, RELN, PNKP, KIRREL3, WWOX, FGFR2, POMT1, HCFC1, SMARCB1, ASNS, MAGT1, ST3GAL6, SLC16A2, NIPA1, VRK1, EPB41L1, ZMYND11, SPAST, ASXL3, SHANK3, PIK3R2, TUBGCP6, TRIO, LAMC3, CUX2, SCN9A, UBE3B, SRSF11, NLGN4X, CTCF, RAB39B, HCN1, HEPACAM, AP4B1, RARS2, CDC42BPB, UBA2, SCN8A, GABRA1, GAD1, KATNB1, SCN1B, VPS53, RPS6KA3, ATP1A3, ROGDI, MAGEL2, TUBA1A, COL4A1, KCNMA1, VPS13B, ERBIN, IRF2BPL, SMARCC2, NLGN3, OFD1, SPTAN1, CNTNAP2, CEP152

Column: 12035_2021_2377_MOESM13_ESM.xlsx-Sheet2-Unnamed_1
Caption: GRIN2B, TCF20, CTNNB1, ASH1L, ADNP, BCL11A, and LLGL1 with FDR values < 0.1 (Table **S7**)  (XLSX 156 kb)
Genes (497): DDX3X, GPRIN1, DYRK1A, SURF1, ZMYND11, KDM6B, PHF8, DMPK, DHDDS, DIP2A, ETHE1, PTCHD1, ASPM, KIF5A, HDAC4, CACNA1D, AP4S1, BCS1L, SLC6A8, CNOT3, UNC13A, POLR3A, DEAF1, KDM5C, SLC33A1, UNC80, COLEC12, SCN8A, WDR81, ASNS, PAFAH1B1, CNTNAP2, SLC7A5, PKN2, DMD, ASPA, ARID1A, CREBBP, KNL1, RARS2, NLGN4X, NDUFS3, DNMT3A, SETD5, PICK1, YTHDC1, CRBN, PLXNB1, BCL11A, AGAP1, TCF20, C19orf12, ALDH5A1, SHANK3, DDHD1, GRIN2A, ASXL3, PUF60, NLGN3, COX15, SMC3, ZC4H2, UBE3A, BRAF, WDR73, KMT2D, RIMS1, PLCB1, CLASP1, IRF2BPL, POLR1D, ESAM, WWOX, CIC, TLK2, NT5C2, MPP3, CDC23, NAA10, TRAPPC9, PLK4, ARHGEF7, STRADA, KANSL1, GALNT18, USP7, CHD4, AGTR2, HERC2, TUBB4A, DCX, SATB2, NIPA1, KCTD7, SPG7, VRK1, SCN1A, KMT2E, ARSI, ZFR, NRXN1, NEDD9, SCARB2, KANK1, NFIX, IQSEC2, SHROOM4, STXBP1, GRIK5, SMARCB1, MYH10, FA2H, MED13L, GBA2, ADSL, TSC1, CTNNB1, COX10, CHRNA2, ARID1B, DOCK8, KAT6B, FMR1, PPP2R5D, AUTS2, WAC, TUBGCP6, GATAD2B, ATP1A3, STAM, NKX2-1, TAF1, RFX2, CACNA2D3, DNAH17, RANBP17, PNKP, TSHZ3, SMARCA2, SCN2A, GRIN2B, SYNGAP1, KCNK9, FOXRED1, TBC1D24, CNTN4, WDR48, SHANK2, PIK3R2, ARHGEF9, SASS6, CAMK2A, PURA, ZDHHC9, ELOVL4, RNASE12, MIB1, WIPI2, ZNF292, CACNA1C, ILF2, CLN8, ZFYVE26, GLRA2, VPS53, KCNQ3, CASR, PPP1R15B, SLC16A2, ANK2, ATRX, CHD2, MFSD2A, PHIP, ZNF41, ITPR1, ZNF335, TSEN54, HSPD1, SMARCA4, NDUFA12, RELN, RFX3, DSCAM, NDUFA9, SNX14, TH, DDC, SOBP, HEXA, CDK5, ADD3, EPRS1, CDKL5, ZFYVE27, NSUN2, RARS1, AARS2, GNAO1, PCDH10, VPS13B, DHCR7, EXOSC8, ATL1, ALS2, EP300, ASAH1, PCCB, ASXL1, EFHC1, PTPN11, GNB5, AHI1, SRGAP3, EIF2B3, CHD7, PACS1, SYNE1, GABRD, MTRFR, LRRC4, TFG, DIXDC1, POMT1, CHKB, TSEN2, MORC3, CTCF, SLC35A2, NAA15, NIPBL, LAMC3, PDHA1, SGSH, DYNC1H1, ANKLE2, SCN1B, NHLRC1, PAX6, WDR62, COL4A1, MEIS2, UBA2, FOXG1, MSL2, IGBP1, ARL6IP1, MECP2, CEP152, MYO5A, ZNF559, WDR45, GABBR2, L1CAM, BRWD3, HCN1, ZBTB16, PSD3, TBC1D7, ITSN1, CNTN6, SMAD6, PLXNA3, SLC6A1, PPP2R1A, RTN2, B4GALNT1, SET, PHF3, KCNH1, BCKDK, CEP135, ZBTB18, MAGT1, HUWE1, ZNF711, PHF21A, MEF2C, PRRT2, ERBIN, TUBGCP4, HOXA1, SETD2, SETBP1, CHRNA4, CHMP1A, CHAMP1, PPM1D, DNM1, ADCY5, SMC1A, USP9X, KCNA2, TAF6, NF1, AP4M1, PYCR2, SLC6A3, NDE1, MCPH1, GDI1, PNPLA6, UBR3, NAA35, TBR1, NCKAP1, MED23, KCNQ2, NEXMIF, CYP2A6, AHDC1, RTTN, P2RX5, PGAP2, ST3GAL3, RPS6KA3, TRMT10A, TUBA1A, ZWILCH, MAN1B1, PARD3B, CTNND2, TSC2, HCFC1, GABRA1, NTNG2, LAMB1, AP1S2, JMJD1C, OFD1, HDAC8, GABRB3, SLC2A1, MBD5, CYP7B1, KDM5B, GAD1, ENTPD1, PTK7, ASH1L, CHD8, PIGO, FOXP1, GRIA3, LRPPRC, AMPD2, GIGYF2, ACSL4, SLC1A2, TANC2, ERLIN2, WDFY3, SLC9A7, HERC1, MLC1, CYP27C1, PCLO, CUX2, PRKD1, MAGEL2, ADNP, ATP6AP2, ST3GAL6, CLCN2, NR2F2, SMARCC2, ACY1, NIPA2, TNRC6B, LLGL1, CUL3, DPYD, PNPO, AGAP2, EXOSC3, ANKRD11, CERT1, TRIO, SRPX2, VPS11, KMT2C, SHANK1, KAT6A, SMAD4, DDHD2, ANK3, KMT2A, PAX5, STIL, NDUFAF6, RRAGC, AIMP1, EIF2B5, MED17, CDH15, WASHC5, SPAST, ALG13, KCNT1, HSD17B10, PHF1, SPTBN2, RIN2, CDK6, MED13, GIGYF1, DLGAP1, C12orf57, ARHGAP32, EHMT1, UBN2, KIF11, TNR, HIVEP3, CASK, TRPC6, EIF2B1, TRIP12, ALDH7A1, EIF2B4, MYT1L, PCCA, TBL1XR1, LGALS12, PTEN, SYCP2, GOSR2, AGO1, ZBTB20, NRXN2, SEPSECS, MBOAT7, USP8, CPAP, HEPACAM, KATNAL2, STAMBP, KATNB1, UBE3B, SPAG9, GABRG2, DIP2C, TCF7L2, EEF1A2, POLR3B, RNMT, SLC12A5, SIN3A, NDUFA10, DARS2, GNAI1, PRICKLE1, MSL3, CNKSR2, SCN9A, EPB41L1, NSD1, SPTAN1, INTS6, KCNC3, HNRNPU, ADCY8, CENPE, KCNMA1, CYP2U1, SRSF11, TUSC3, KMT5B, CDC42BPB, FGFR2, KAT2B, NCOR1, EIF2B2, MFRP, RAB39B, SDHA, CDK5RAP2, RERE, CUL4B, SPG11, PHF7, TAF13, PIGV, POGZ, KIRREL3, ZC3H4, CACNA1H, KIF1A, AP4E1, UPF3B, ROGDI, ST3GAL5, PRODH, CDK13, AP4B1, SRCAP, KCNB1
